Source: Rummagene, which extracts columns of genes from supplementary tables. Genes are given as human symbols even where the study used another organism, and not in the table's order.

Genes (92): ABCA5, ABCC8, ADI1, ALDH3A2, ALKBH6, ANKRA2, ANKRD33, ASTN2, ATP6V0D1, B4GALNT4, CCDC110, CCPG1, CDH15, CENPT, CHCHD5, CLK2, DDX41, DDX56, DHRS3, DMAP1, EAF2, EBPL, EEF1AKMT1, EFCAB7, EXOSC4, FBXL15, FREM2, FTL, GFUS, GPX7, GZMA, H4C3, HPRT1, HSPB3, IFT70A, IRF7, ITFG1, KCNN3, KLC2, LGALS1, LPXN, LRP11, MTHFD2, NELFE, NKG7, NOP56, NQO1, NR2C1, NSF, OIP5, OSBPL6, OSBPL8, PA2G4, PGAP6, PJA2, PLCE1, PLEKHA2, PNKP, POLR3B, PPME1, PRDX1, PRPH2, PSMG4, PTTG1, RAN, RAPH1, RMND5B, RPL31, RPL6, RPS27L, RPS7, S100A16, SCARB2, STAM, STX5, TAF1B, TERF2IP, TMEM208, TMEM218, TOMM34, TP63, TRMT112, TRMT5, TSTD1, TTF2, TUBGCP2, TXNRD1, UBQLN1, VAPA, VPS16, ZNF226, ZNHIT1
Column: JCSM-13-1262-s005.xlsx-Supplementary_Table_5a-Supplementary_Table_5a_Putative_gene_targets_of_ICUAW_Master_MiR-Regulators
Caption: 1 were identified, found to be significantly co‐expressed with their putative network targets (Table **S5**)  Table S5a to d. Putative gene targets of ICUAW Master MiR‐Regulators  Click here for additional data file

Genes (74): ABCA1, ABCC8, ANGEL2, ANGPT2, ANKRD1, CCDC14, CD2BP2, CD68, CHKB, CHRNA1, CKAP4, CMTM7, COPA, CPVL, DHX36, DMPK, FAM13C, FAM174B, FST, GADD45A, GLG1, GNLY, GSS, HPS4, IFFO1, INO80B, JMJD4, JPT1, KIFAP3, KIFC2, LAD1, LCMT2, LETMD1, LMO7, LPXN, MAGED2, MAN1B1, MAN2C1, MCM2, MT1E, MTSS1, MYBPH, MYH8, MYO18B, MYOG, NNMT, NPL, NR1H3, NUP93, P2RY11, PBXIP1, PDGFC, PGAP3, PIK3R2, PM20D2, PSME2, RTTN, RUNX1, SAA1, SCN3B, SLC33A2, SULT1A4, TCTA, TERF2, TMEM138, TMEM175, TRAF3IP2, TRIM45, UBA1, UBE2E2, UCHL1, XRCC5, ZNF462, ZNHIT6
Column: JCSM-13-1262-s005.xlsx-Supplementary_Table_5a-Unnamed_1

Genes (78): ABCA1, ABCA7, ADCK5, ADPRH, AFF4, ANKRD33, APEX2, ARHGEF2, ATP6AP2, CAPRIN1, CAPRIN2, CCNDBP1, CCNG2, CCPG1, CD2BP2, CHRNA1, COPA, COQ8B, DBNL, DHX36, DYNC1I2, EIF3D, FAM174B, FBXL15, GLG1, GPAA1, GPNMB, HABP4, IRF7, KCNJ2, KCNN3, LPXN, LRP11, LRP4, LZTR1, MAGED1, MAN1B1, MATR3, MMP23B, MRAS, MT1A, MT2A, MTSS1, MYOG, NOP56, NSF, NSMCE4A, NUP93, PAPSS1, PBXIP1, PHF11, PIGK, PLCE1, PM20D2, PODXL2, PPHLN1, PPIAL4A, PTPN2, RAN, RCBTB2, RHOA, RUNX1, SAA1, SAE1, SCLY, SLC52A2, SLC7A6, SND1, SPIDR, SRBD1, TCEAL3, TRAF3IP2, TSTD1, TTLL7, UBE2E2, WDR43, XRCC5, ZNF428
Column: JCSM-13-1262-s005.xlsx-Supplementary_Table_5a-Unnamed_2

Genes (50): ABCA7, ANKRA2, ARL2, B9D1, CD2BP2, CHRNA1, CRELD1, DNASE1L1, ENOX2, FAM110A, FBXL5, FCGBP, FHIP1B, FUCA1, GPAA1, HGS, IFT38, ITFG1, JPT1, KIFAP3, LYSMD2, MSRA, MTHFD2, NCBP2, PACC1, PIK3R4, PSMA7, PTTG1, RABGGTA, RNPEPL1, RPL12, RPL31, RPS24, RPS7, SCAND1, SERINC3, SF3B2, SKIC3, SLC16A9, SMC1A, TAP1, TP63, TRMT112, TRMT5, UBE2E2, UBE2L6, VAC14, WFS1, ZC3H7A, ZNF608
Column: JCSM-13-1262-s005.xlsx-Supplementary_Table_5a-Unnamed_3

Genes (44): ADCK5, AFAP1, ARHGEF2, ATP6V0D1, AUTS2, CBLN1, CHKB, CIRBP, CLSTN1, CPNE1, CXXC1, DBNL, DFFB, GLG1, GMEB1, GSDMD, HTRA2, IL18BP, ITGA3, LIMA1, MFGE8, MTHFD2, MTSS1, PACC1, PCED1A, PHKG2, PLEKHA2, PTPRK, RABL2B, RAPH1, RHOA, RHOBTB3, RRAS, SCARB2, SF3B2, SLC16A9, SLC39A11, STOX2, TTC12, TTLL7, UBE2E2, WDR24, WFS1, ZNF177
Column: JCSM-13-1262-s005.xlsx-Supplementary_Table_5a-Unnamed_4

Genes (31): ALDH3A2, CMTM7, EFCAB7, FAM174B, FGGY, GADD45A, H4C3, HPRT1, IFT70A, JMJD4, MT2A, MYOG, NNMT, NSMCE4A, OSBPL8, PFN2, PGLS, PM20D2, PSMC6, RPS7, RPS9, RRAD, S100A16, SAA1, SERINC3, SKIC2, SLC16A9, SLC7A6, SSB, TP53RK, XRCC5
Column: JCSM-13-1262-s005.xlsx-Supplementary_Table_5a-Unnamed_5

Genes (39): ABCA5, AEN, ANGEL2, ANGPT2, ANKRA2, ASPSCR1, ATP6V1E1, CASP1, CCL8, CCNDBP1, CCNG2, CHMP5, EFCAB7, EMG1, HNRNPA1, IFT70A, MATR3, MT1E, NOL8, PIK3R4, PM20D2, PRPS1, PTPN2, PYM1, RPA3, RPS27L, SEMA4D, SLX1A, SNAP23, SYMPK, TAX1BP1, TERF2, TP63, TRMT112, TTF2, WDR24, WDR7, ZNF143, ZNHIT2
Column: JCSM-13-1262-s005.xlsx-Supplementary_Table_5a-Unnamed_6

Genes (40): ACTC1, AIF1, ARHGAP22, ARHGAP25, ATP6V1A, BEX2, CCT3, CLCN7, CMTM7, CSTF3, DPP7, FST, GZMA, GZMH, IFI27L2, ITGB7, LAPTM5, LGALS1, LY96, MCM2, MOSPD2, MPV17, MS4A6A, MSRA, MYH8, MYL5, PLTP, PRTFDC1, PSMA7, PSMD10, PYCARD, RAC2, SLMAP, ST6GALNAC4, TMEM138, TMEM158, TYROBP, UFSP1, VSIG4, ZNF205
Column: JCSM-13-1262-s005.xlsx-Supplementary_Table_5a-Unnamed_7

Genes (37): ABCA7, AGTRAP, ARL5B, ARL6IP5, ASPSCR1, ATP6V0D1, CERS5, CKAP2, DAPK3, DDX55, DENND6B, DYNLT2B, ENO1, EXOSC4, GMFB, KATNIP, LRRC49, LZTR1, MANBA, NPDC1, NR1H3, OBSL1, OGFR, PGAP3, POLR3B, PREPL, PRKD1, PRRX1, RAI1, RIN2, SKIC3, SP110, SPIN3, SRSF10, STAT2, SULF2, TECPR1
Column: JCSM-13-1262-s005.xlsx-Supplementary_Table_5a-Unnamed_8

Genes (35): ABHD3, AGPAT5, ARHGAP28, ASTN2, CCT8, CNOT3, DAPK3, DDI2, DOP1A, DYNC1I2, DYNLT2B, FAM13A, FAM177A1, GPAA1, HABP4, HNRNPA1, LZTFL1, MMP23B, MTX3, MYF6, OBSL1, OSBPL8, PPHLN1, PSMC6, RINL, RTTN, SAE1, SHB, SRSF10, TAX1BP1, TMX1, TP63, TRMT112, TRMT5, WDR7
Column: JCSM-13-1262-s005.xlsx-Supplementary_Table_5a-Unnamed_9

Genes (29): AKAP8L, CAPRIN2, CDH15, CSTF2, DBNL, DDI2, ENO1, FGGY, FST, FUCA1, HPRT1, IFITM1, IMP4, IRAK3, IRF7, LPXN, MMP23B, RIN2, RPS15, RRAD, SCAND1, SEMA4D, TERF2IP, TMEM50A, TMX1, TP63, TRAPPC6A, VPS16, WFS1
Column: JCSM-13-1262-s005.xlsx-Supplementary_Table_5a-Unnamed_10

Genes (25): ADPRH, ARL2, ATP1A2, CHRNA1, CIMAP1B, DDX51, DPP3, FAM110A, FCSK, GMPPB, GPAA1, MAGED1, MTSS1, PNKP, PPME1, RCBTB2, SNRNP200, SORT1, SP110, TAF1B, TIMELESS, TNFRSF4, TRAPPC6A, TTC12, UBA1
Column: JCSM-13-1262-s005.xlsx-Supplementary_Table_5a-Unnamed_11

Genes (23): ALG8, ARL2, CCT3, CD2BP2, COPG2, COQ8B, DHRS9, DRD4, FBXL5, GBGT1, GPAA1, GSS, LPXN, MTSS1, OSBPL8, PFN2, PREPL, RAI1, RMND5B, SP110, STAT1, TERF1, ZNF428
Column: JCSM-13-1262-s005.xlsx-Supplementary_Table_5a-Unnamed_12

Genes (22): ALAS2, ANAPC13, AUTS2, BMAL1, CELF2, CLK2, COX17, CRELD1, EPSTI1, EXOC2, MATR3, NKG7, PALMD, PSAP, RMND5B, RTL8A, SEMA4D, SERPINA1, SMARCD2, SRBD1, TRIM32, TRMT112
Column: JCSM-13-1262-s005.xlsx-Supplementary_Table_5a-Unnamed_13

Genes (20): ARHGAP22, C1QB, C1QC, CASP4, CMTM6, COLGALT1, F13A1, GGH, IFI16, LUM, MATR3, MID1, PPM1M, PYCARD, RENBP, RINL, SLC52A2, VCAM1, WDR35, ZMYM6
Column: JCSM-13-1262-s005.xlsx-Supplementary_Table_5a-Unnamed_14

Genes (17): BMAL1, CASP1, CD2BP2, CPB1, DDX60, EPSTI1, IFI27, IFI6, ISG15, LY6E, MTHFD2, NUDT18, PTPN2, SOD1, UBQLN1, WFS1, WSB1
Column: JCSM-13-1262-s005.xlsx-Supplementary_Table_5a-Unnamed_15

Genes (13): C1GALT1C1, COQ8B, CXCL16, GFM2, GPR34, HSPB8, IFT70A, KLHL17, LCP1, PRTFDC1, RRAD, SLC9A9, TNFRSF21
Column: JCSM-13-1262-s005.xlsx-Supplementary_Table_5a-Unnamed_16

Genes (11): CAPRIN1, CHRNA1, COQ8B, EFNB1, MT1G, MYF6, NPL, POLR3H, PREPL, RBM45, RINL
Column: JCSM-13-1262-s005.xlsx-Supplementary_Table_5a-Unnamed_17

Genes (61): ABHD8, ADIPOR2, AFG3L2, AGAP3, ATP5PD, BRSK2, CHCHD4, COX10, DNAJB5, DTWD1, FAM149A, FETUB, FHL3, FNDC5, FUZ, GTF2IRD2B, HEY2, HNF4A, HOOK2, ICAM3, KCMF1, KIF22, KPNA4, KRT10, LPIN1, LSM10, MAPK6, MASP1, MGAM, MLLT10, MPST, MUL1, MYLK4, NMNAT3, PHF1, PPP3CC, PPP6C, PTPRB, PXMP2, RIC8B, RP9, SCCPDH, SCGB1D2, SIGIRR, SLC25A12, SLC25A19, SLC38A3, SNX19, SPOP, STRADB, TBC1D8, TBX1, TCF15, TMEM108, TMEM201, TRIP10, UBE2D4, WWP1, ZFYVE19, ZNF32, ZNF703
Column: JCSM-13-1262-s005.xlsx-Supplementary_Table_5b-Supplementary_Table_5b_Putative_gene_targets_of_ICUAW_Master_MiR-Regulators

Genes (53): ANKRD34A, APCDD1, BSG, BTBD8, CCDC92, CHCHD10, CIAO2A, CKB, CKMT2, COX5A, COX5B, DCUN1D5, DHDDS, DRC7, EIF4E3, ELOC, FAM149A, FERMT2, FTH1, GOT2, GRSF1, GXYLT2, HES4, HEYL, ICAM3, KRT10, MAPKAPK2, MCRIP2, MRPL41, MRPS30, MTFP1, MTIF2, MYLK4, NDUFB10, NNT, NRG4, PITPNM1, PRICKLE2, RGS19, RHOT1, RILP, RNF5, SCCPDH, SDHC, SLC16A3, SLC2A4RG, SPTBN2, STMN1, SUCLG1, TIMM8A, TPRKB, UBTD2, UQCRB
Column: JCSM-13-1262-s005.xlsx-Supplementary_Table_5b-Unnamed_1

Genes (54): ABCC12, AGAP3, ANO1, ATP5MC3, ATP6V1E2, CHCHD3, CIAO2A, CKB, CPTP, CTF1, DLD, EBAG9, EIF4E3, ENDOG, ESRRA, ETFRF1, FCER1A, GCSH, GDF10, ICAM3, ISOC2, ITGAE, KPNA4, LIAS, LIMS1, MASP1, MB, MKKS, MRPS18B, MRPS2, MTO1, NIPSNAP3B, NKIRAS2, NR2F6, OXA1L, PPM1B, PPP1R16A, PXMP2, R3HDM2, RSPO3, SLC22A1, SLC38A11, STRADB, TBX3, TFRC, TIMM8A, TMEM11, TMEM120A, YARS2, ZFYVE19, ZNF383, ZNF680, ZNF684, ZNF787
Column: JCSM-13-1262-s005.xlsx-Supplementary_Table_5b-Unnamed_2

Genes (27): ALDOA, BAD, CCDC92, CGGBP1, COP1, DDX59, EBAG9, ELOC, FAM149A, FARP1, FRAT2, GRSF1, HES4, ICAM3, KCMF1, MAPK15, MYLK4, NCK2, NDUFB10, PDGFA, POLDIP2, RBM41, SLC16A3, STRADB, TMUB1, TRIP10, ZNF358
Column: JCSM-13-1262-s005.xlsx-Supplementary_Table_5b-Unnamed_3

Genes (32): ANKRD9, ASB11, ASB2, BCL7B, BIVM, BSG, CCDC28B, COMMD7, COX5A, CRYM, DIP2C, DIS3L, DUSP3, ENDOG, FLAD1, GDE1, ING2, LMO1, MACROH2A2, MAPK12, NXPE3, OPLAH, PPARGC1A, RDH13, RIC8B, RTN4IP1, SCCPDH, THBD, TOGARAM2, TP53INP2, USP2, ZNF341
Column: JCSM-13-1262-s005.xlsx-Supplementary_Table_5b-Unnamed_4

Genes (22): ABHD8, ACOT2, ADSL, B3GALNT2, BRSK2, DAAM2, EIF4E3, GCHFR, GTF2IRD2B, HSPA14, KCTD9, KLF15, MAP1LC3A, MRPL50, RILP, RNF5, SAMD4A, SCML1, SYNGR1, TPRKB, VIPR1, ZNF358
Column: JCSM-13-1262-s005.xlsx-Supplementary_Table_5b-Unnamed_5

Genes (23): ATP5F1A, CEACAM1, DHRS7C, DVL1, EIF1, FETUB, FNDC5, GAPDH, IQSEC1, MB, MLLT10, MRS2, PANK4, PTPN3, RFTN1, RIC8B, RILPL1, SLC25A4, SLC29A1, SLC45A3, TMEM201, WDR62, ZNF579
Column: JCSM-13-1262-s005.xlsx-Supplementary_Table_5b-Unnamed_6

Genes (17): ADCY1, ALKBH7, DIS3L, GRSF1, HIPK2, ING2, MRPL11, MRPS30, NDUFA9, OXA1L, PPM1B, RPS6KA3, SFXN4, TMEM47, TRIP10, TSPAN33, ZBED4
Column: JCSM-13-1262-s005.xlsx-Supplementary_Table_5b-Unnamed_7

Genes (12): APPL1, B3GALNT2, CMPK1, DAAM2, GPR101, HOOK2, INCA1, NDUFB11, POLR2J3, PPP6C, STRADB, UBR3
Column: JCSM-13-1262-s005.xlsx-Supplementary_Table_5b-Unnamed_8

Genes (15): DECR1, HOXB6, MTFP1, MTO1, NDUFS2, NNT, SCGB1D2, SCP2, SH2B2, SLC16A3, SLC25A15, SLC25A3, SMAD7, SUCLG1, UQCRC2
Column: JCSM-13-1262-s005.xlsx-Supplementary_Table_5b-Unnamed_9

Genes (20): ABTB2, CBY3, CCDC91, DUSP2, ENY2, FCN1, FPGS, GPALPP1, H2BC5, IL3RA, MAP4K3, MMUT, NECAB3, NSMCE3, PLEKHF2, PRAMEF7, SBDS, SIVA1, TAF13, TRIM72
Column: JCSM-13-1262-s005.xlsx-Supplementary_Table_5c-Supplementary_Table_5c_Putative_gene_targets_of_ICUAW_Master_MiR-Regulators

Genes (16): CA4, CAPN3, CLK3, CLTC, COPS2, DCXR, FCN1, GABARAPL2, H2BC5, HSPA1L, INTS8, NEUROG2, PHAX, RIMS4, SLAIN1, WDR12
Column: JCSM-13-1262-s005.xlsx-Supplementary_Table_5c-Unnamed_1

Genes (12): AP3D1, CA4, DACH1, FAHD2B, LSM4, LSP1, MESP1, MSTN, NDRG3, SEL1L2, SOD1, ZFAND6
Column: JCSM-13-1262-s005.xlsx-Supplementary_Table_5c-Unnamed_2

Genes (10): ATXN3, COL14A1, CSNK1E, HCN3, MPZL2, OPRL1, PCGF3, POU2F1, RYBP, SNTB2
Column: JCSM-13-1262-s005.xlsx-Supplementary_Table_5d-Supplementary_Table_5d_Putative_gene_targets_of_ICUAW_Master_MiR-Regulators

Genes (11): ANTXR1, ASXL1, CNR1, EEF1AKMT3, MRPS25, NCAM1, PNMT, PPP6R2, RPS2, SLC30A7, SMARCA4
Column: JCSM-13-1262-s005.xlsx-Supplementary_Table_5d-Unnamed_1

Genes (10): COL14A1, DNAJB14, LPP, POLR2A, SAMD4B, SIN3B, TJAP1, TRIM38, TULP4, ZSWIM4
Column: JCSM-13-1262-s005.xlsx-Supplementary_Table_5d-Unnamed_2

Genes (8): ANKS1B, ARFGAP1, LPP, MCM3, MRPS25, NCALD, PDGFC, TSC22D1
Column: JCSM-13-1262-s005.xlsx-Supplementary_Table_5d-Unnamed_4

Genes (6): AKAP13, EYA3, FLRT3, SLTM, SPA17, XPC
Column: JCSM-13-1262-s005.xlsx-Supplementary_Table_5d-Unnamed_5

Genes (5): ATP1A3, CSNK1E, HS3ST3A1, QTMAN, RYBP
Column: JCSM-13-1262-s005.xlsx-Supplementary_Table_5d-Unnamed_6

Genes (8): CLDN15, DUSP1, IER5, LRRN3, MC1R, RPS2, SPA17, TP63
Column: JCSM-13-1262-s005.xlsx-Supplementary_Table_5d-Unnamed_7

Genes (7): AQR, ARID5B, CRLF3, EEF1AKMT3, KCTD12, NPDC1, TRIM38
Column: JCSM-13-1262-s005.xlsx-Supplementary_Table_5d-Unnamed_8

Genes (6): AFF4, BNIP3L, CYP26B1, FAM234B, LAS1L, TPPP3
Column: JCSM-13-1262-s005.xlsx-Supplementary_Table_5d-Unnamed_9

Genes (5): ATL1, DIAPH2, MCRIP1, POLR3H, TGFBR3
Column: JCSM-13-1262-s005.xlsx-Supplementary_Table_5d-Unnamed_10

Genes (1514): AATF, ABCA1, ABCA5, ABCA7, ABCC12, ABCC8, ABCG1, ABHD14A, ABHD3, ABHD8, ABI2, ABLIM2, ACADM, ACAT1, ACCS, ACKR3, ACOT1, ACOT2, ACP6, ACTC1, ACTR8, ADAP1, ADAP2, ADCK5, ADCY1, ADGRG4, ADI1, ADIPOR2, ADM, ADPRH, ADRA2B, ADSL, ADSS1, AEN, AFAP1, AFF1, AFF4, AFG3L2, AGAP3, AGO4, AGPAT5, AGR3, AGTPBP1, AGTRAP, AIF1, AIFM1, AK3, AKAP1, AKAP7, AKAP8L, AKR1A1, ALAS1, ALAS2, ALDH3A2, ALDH4A1, ALDOA, ALG3, ALG8, ALKBH6, ALKBH7, ALPK3, AMD1, AMHR2, AMY2A, AMY2B, ANAPC13, ANAPC7, ANGEL2, ANGPT2, ANK2, ANKRA2, ANKRD1, ANKRD33, ANKRD34A, ANKRD50, ANKRD9, ANO1, ANXA2, APCDD1, APEX2, APH1B, APPL1, APRT, AQP7, ARAF, ARAP3, ARHGAP22, ARHGAP25, ARHGAP28, ARHGEF12, ARHGEF2, ARHGEF6, ARL2, ARL5B, ARL6IP5, ARPC4, ARPP21, ART1, ARV1, ASB10, ASB11, ASB2, ASPSCR1, ASTN2, ATF3, ATF4, ATG4D, ATL1, ATOX1, ATP10A, ATP1A2, ATP23, ATP5F1A, ATP5MC1, ATP5MC2, ATP5MC3, ATP5PD, ATP6AP2, ATP6V0D1, ATP6V1A, ATP6V1E1, ATP6V1E2, ATXN1L, AUH, AURKA, AUTS2, B3GALNT2, B4GALNT4, B9D1, BACH1, BAD, BAIAP2, BAX, BCAS4, BCL2A1, BCL2L12, BCL7B, BCLAF1, BDP1, BEGAIN, BEND7, BEX2, BHLHE40, BHLHE41, BICD2, BIVM, BLCAP, BLVRB, BMAL1, BNIP3L, BOD1, BRSK2, BSG, BTBD6, BTBD7, BTBD8, BTN3A1, C1GALT1C1, C1QB, C1QC, C1S, CA14, CABIN1, CADM2, CALML4, CAMK2G, CAPN2, CAPRIN1, CAPRIN2, CAPS, CARD10, CARMIL3, CASP1, CASP4, CASP6, CBLN1, CBX2, CCDC110, CCDC12, CCDC14, CCDC141, CCDC28B, CCDC34, CCDC66, CCDC92, CCL2, CCL3L1, CCL8, CCNB1IP1, CCNDBP1, CCNG1, CCNG2, CCPG1, CCR9, CCS, CCT3, CCT6A, CCT8, CD163, CD247, CD2BP2, CD3D, CD55, CD68, CDC25C, CDC42, CDH15, CDKN2B, CDKN3, CEACAM1, CELF2, CENPT, CENPV, CERS5, CERS6, CETP, CFB, CFL1, CGGBP1, CHAD, CHCHD10, CHCHD3, CHCHD4, CHCHD5, CHIC2, CHKB, CHMP4A, CHMP5, CHN2, CHRNA1, CHRNE, CIAO2A, CIAO3, CIMAP1B, CIPC, CIRBP, CISH, CKAP2, CKAP4, CKB, CKMT2, CLCN3, CLCN7, CLDN18, CLDN23, CLEC11A, CLK2, CLPX, CLSTN1, CMBL, CMPK1, CMTM6, CMTM7, CMTM8, CNEP1R1, CNOT3, COASY, COG3, COLGALT1, COMMD4, COMMD7, COP1, COPA, COPG2, COQ2, COQ3, COQ8A, COQ8B, COX10, COX17, COX5A, COX5B, CPB1, CPLX2, CPLX4, CPNE1, CPTP, CPVL, CREBZF, CRELD1, CRYM, CS, CSPG4, CSRNP1, CST3, CSTF2, CSTF3, CTDNEP1, CTF1, CTSK, CUL4A, CXCL16, CXXC1, CYC1, CYCS, CYP1B1, CYP4V2, CYTH1, DAAM2, DAB2, DAPK3, DBNL, DBP, DCAF12L1, DCP2, DCUN1D2, DCUN1D5, DDHD2, DDI2, DDX24, DDX41, DDX46, DDX51, DDX55, DDX56, DDX59, DDX60, DECR1, DENND4B, DENND6B, DESI2, DEXI, DFFB, DHDDS, DHRS3, DHRS7C, DHRS9, DHTKD1, DHX36, DHX9, DIP2A, DIP2C, DIS3L, DLAT, DLD, DLG5, DLST, DMAP1, DMPK, DMTN, DNAJB5, DNAJC13, DNAJC25, DNAJC7, DNASE1L1, DOLK, DOP1A, DOP1B, DPCD, DPP3, DPP7, DR1, DRC7, DRD4, DTWD1, DUSP3, DVL1, DYM, DYNC1H1, DYNC1I2, DYNLT2B, EAF2, EARS2, EBAG9, EBPL, ECI1, ECI2, ECSIT, ECT2, EDEM2, EEF1A1, EEF1AKMT1, EEF1G, EEF2KMT, EFCAB7, EFNB1, EFR3B, EGF, EGFLAM, EIF1, EIF1B, EIF3D, EIF4A1, EIF4E3, EIF5, ELOC, EMG1, EML2, ENC1, ENDOG, ENG, ENO1, ENOX2, ENTPD1, EPAS1, EPHB4, EPM2A, EPSTI1, ERF, ESRRA, ETFDH, ETFRF1, EXOC2, EXOSC1, EXOSC4, F13A1, F7, FAAH, FABP3, FAM110A, FAM131A, FAM13A, FAM13C, FAM149A, FAM162A, FAM174B, FAM177A1, FAM234A, FAM234B, FAM3C, FAM53B, FAM76B, FAM78A, FAM86B1, FARP1, FBLN5, FBXL15, FBXL5, FBXO42, FBXO5, FBXO6, FCER1A, FCER1G, FCGBP, FCGR2A, FCGR3B, FCSK, FEM1A, FEM1C, FERMT2, FETUB, FGD2, FGGY, FHIP1B, FHL3, FIGNL1, FKBP1A, FKBP1B, FKBP2, FLAD1, FLYWCH1, FNDC5, FOXO4, FRAT2, FREM2, FST, FTH1, FTL, FUBP3, FUCA1, FUZ, FZD3, FZD9, G6PD, GABARAPL1, GADD45A, GALNT12, GALNT18, GAPDH, GATD1, GBGT1, GBP2, GCHFR, GCNA, GCSH, GDE1, GDF10, GET1, GFM2, GFOD1, GFUS, GGH, GGT7, GKAP1, GLG1, GLRX, GLRX5, GMEB1, GMFB, GMPPB, GNG5, GNLY, GOLGA4, GOT1, GOT2, GPAA1, GPATCH3, GPBP1L1, GPHB5, GPHRB, GPNMB, GPR101, GPR180, GPR20, GPR34, GPR4, GPT2, GPX7, GRB10, GRHPR, GRN, GRSF1, GSDMC, GSDMD, GSR, GSS, GSTM4, GSTO2, GTF2IRD2B, GXYLT2, GZMA, GZMH, H4C3, HABP4, HACE1, HADH, HAGH, HARS2, HAUS8, HBD, HDAC11, HDAC9, HDHD5, HECA, HERPUD1, HES1, HES4, HES5, HEXD, HEY1, HEY2, HEYL, HGS, HIBADH, HIPK2, HLA-A, HLA-B, HLA-DMB, HLA-DOA, HLA-DPA1, HLA-DRA, HLA-G, HLCS, HNF4A, HNRNPA1, HNRNPA2B1, HNRNPH2, HOOK2, HOPX, HOXA2, HOXB6, HOXC10, HPN, HPRT1, HPS4, HSD11B1L, HSF1, HSPA14, HSPA5, HSPB3, HSPB8, HTRA1, HTRA2, HUS1B, HYAL1, HYI, IBTK, ICAM3, ID1, IDH2, IDH3B, IDI2, IER2, IFFO1, IFI16, IFI27, IFI27L2, IFI6, IFITM1, IFITM3, IFRD1, IFT38, IFT70A, IL17C, IL18BP, IL32, IMMT, IMP4, INCA1, ING2, INO80B, INPP5J, INSC, INTS6, IQCB1, IQCC, IQSEC1, IRAK3, IRF7, IRS2, IRX1, ISCA1, ISG15, ISOC2, ITFG1, ITGA3, ITGAE, ITGB7, ITPA, JMJD4, JOSD2, JPT1, KATNIP, KCMF1, KCNB1, KCNJ2, KCNN3, KCNN4, KCNS3, KCTD11, KCTD5, KCTD9, KIAA1671, KIF22, KIFAP3, KIFC2, KLC1, KLC2, KLF15, KLHDC4, KLHDC9, KLHL17, KLHL21, KLHL3, KLHL34, KPNA4, KPNA5, KREMEN1, KRT10, KRTAP4-8, KSR2, L3MBTL3, LACTB, LAD1, LANCL2, LAPTM5, LCMT2, LCP1, LDAF1, LDHAL6B, LDLR, LEAP2, LEO1, LETMD1, LGALS1, LGI2, LGMN, LHPP, LHX6, LIAS, LIMA1, LIMS1, LIMS2, LMO1, LMO7, LPAR2, LPAR6, LPCAT1, LPCAT3, LPIN1, LPL, LPXN, LRP11, LRP4, LRRC2, LRRC30, LRRC49, LRRN3, LSM10, LSM4, LTA, LTBP4, LTF, LUM, LY6E, LY96, LYPD2, LYPLA1, LYSMD2, LZTFL1, LZTR1, MACO1, MACROD1, MACROH2A2, MAF1, MAGED1, MAGED2, MAN1B1, MAN2C1, MANBA, MAP1LC3A, MAP2K7, MAP3K7, MAP6D1, MAPK12, MAPK15, MAPK6, MAPKAPK2, MARCKSL1, MASP1, MAST2, MATR3, MB, MCM2, MCRIP2, MDP1, MED13L, MEMO1, METTL1, MFGE8, MFN2, MGA, MGAM, MGAT5B, MIB2, MID1, MINDY4, MITD1, MIX23, MKKS, MKNK2, MLLT10, MLLT3, MLXIPL, MMP2, MMP23B, MMUT, MN1, MOSPD1, MOSPD2, MPC1, MPST, MPV17, MRAS, MRPL11, MRPL13, MRPL15, MRPL34, MRPL41, MRPL48, MRPL50, MRPL54, MRPS14, MRPS15, MRPS18B, MRPS2, MRPS30, MRS2, MRTO4, MS4A6A, MSL3, MSRA, MT1A, MT1E, MT1F, MT1G, MT2A, MTF2, MTFP1, MTFR1, MTFR1L, MTHFD2, MTIF2, MTO1, MTSS1, MTX2, MTX3, MUL1, MVP, MYBPH, MYD88, MYF6, MYH8, MYL5, MYLK4, MYO18B, MYOC, MYOG, MYPOP, NAA30, NARF, NBR1, NCAPD2, NCBP2, NCK2, NCOR2, NCSTN, NDN, NDRG1, NDRG4, NDUFA8, NDUFA9, NDUFAB1, NDUFB1, NDUFB10, NDUFB11, NDUFB5, NDUFS2, NDUFS3, NDUFS8, NDUFV2, NEDD1, NEFL, NELFE, NEMP1, NEURL1, NEUROG2, NFASC, NFKBIB, NFS1, NGLY1, NHP2, NIFK, NIP7, NIPSNAP2, NIPSNAP3B, NKG7, NKIRAS2, NME7, NMNAT1, NMNAT2, NMNAT3, NNMT, NNT, NOCT, NOL8, NOP56, NOXA1, NPDC1, NPHP1, NPL, NQO1, NR1H3, NR2C1, NR2F6, NRBF2, NRG4, NSF, NSL1, NSMCE4A, NT5M, NUCLEOLIN, NUDT16, NUDT18, NUFIP1, NUP93, NXPE3, OBSL1, OGFR, OIP5, OLFM4, OPLAH, OPRL1, OR10AG1, OR51F1, OR9A4, OSBPL6, OSBPL8, OSGIN1, OTP, OTUD5, OXA1L, OXSM, P2RY11, P3H4, P4HA1, PA2G4, PAAF1, PACC1, PACS2, PALMD, PAM16, PANK3, PANK4, PAPSS1, PAQR4, PARP6, PARVA, PATL1, PBXIP1, PCBP2, PCDH18, PCED1A, PDCD5, PDGFA, PDGFC, PDHA1, PDHX, PDK2, PDLIM3, PDP1, PDSS1, PER3, PEX11A, PFDN2, PFKP, PFN2, PGA3, PGAM4, PGAP3, PGAP6, PGLS, PHB2, PHF1, PHF10, PHF11, PHF20L1, PHKG2, PI15, PIDD1, PIGK, PIGQ, PIK3R1, PIK3R2, PIK3R4, PIM3, PITPNM1, PITX3, PJA2, PKM, PKN1, PLA1A, PLA2G15, PLA2G6, PLAAT4, PLCB1, PLCE1, PLCL1, PLCXD1, PLEKHA2, PLEKHN1, PLEKHO1, PLIN2, PLPP5, PLSCR4, PLTP, PLXNB2, PM20D2, PMEPA1, PNKP, PNMT, PODXL2, POLD2, POLDIP2, POLE4, POLR1D, POLR2D, POLR2J2, POLR2J3, POLR2L, POLR3B, POLR3H, POMZP3, PPA2, PPARA, PPARGC1A, PPHLN1, PPIAL4A, PPIL1, PPM1B, PPM1M, PPME1, PPP1R16A, PPP1R1C, PPP3CC, PPP6C, PPTC7, PRDM6, PRDX1, PREPL, PRF1, PRICKLE2, PRKAA1, PRKAB1, PRKAR1A, PRKAR2A, PRKCI, PRKD1, PRMT7, PROM1, PRPH2, PRPS1, PRR3, PRRT1, PRRX1, PRTFDC1, PSAP, PSMA7, PSMB10, PSMB8, PSMC6, PSMD10, PSMD4, PSME1, PSME2, PSME4, PSMG4, PSTPIP2, PTER, PTGES2, PTK2B, PTPN2, PTPN23, PTPN3, PTPRB, PTPRK, PTTG1, PWWP3B, PXMP2, PYCARD, PYM1, QKI, QSER1, QSOX2, R3HDM2, RAB11FIP3, RAB15, RAB33B, RABAC1, RABGGTA, RABL2B, RAC2, RAD23A, RAI1, RAI2, RALGAPA1, RALGAPB, RALGPS1, RAN, RANGAP1, RAP2A, RAPH1, RASD2, RASIP1, RASSF7, RAVER2, RBM38, RBM41, RBM45, RBMS3, RCBTB2, RDH13, RELL1, RENBP, RER1, REV1, REXO4, RFFL, RFK, RFTN1, RFX5, RGL4, RGMA, RGMB, RGS19, RHOA, RHOBTB1, RHOBTB3, RHOT1, RIC8B, RILP, RILPL1, RIMS4, RIN2, RINL, RMND5B, RND2, RNF113A, RNF122, RNF123, RNF126, RNF141, RNF185, RNF217, RNF5, RNPEPL1, RORC, RP9, RPA3, RPL12, RPL31, RPL34, RPL6, RPP14, RPRML, RPS15, RPS24, RPS27L, RPS6KA3, RPS6KC1, RPS7, RPS9, RRAD, RRAGD, RRAS, RSPO3, RTEL1, RTL8A, RTL8B, RTL8C, RTN4IP1, RTP4, RTTN, RUNX1, S100A13, S100A16, S1PR1, SAA1, SAE1, SAMD4A, SCAND1, SCARB1, SCARB2, SCCPDH, SCGB1D2, SCLY, SCML1, SCN1B, SCN3B, SCN4B, SCP2, SDF2L1, SDHB, SDHC, SEC22B, SELENOM, SEMA4D, SERF2, SERINC3, SERPINA1, SETD3, SF3B2, SF3B5, SFT2D3, SFXN4, SGSH, SH2B2, SH3KBP1, SHB, SHE, SHISA4, SHISA5, SHTN1, SIGIRR, SIGMAR1, SIPA1L2, SIRT2, SIRT4, SIRT5, SKIC2, SKIC3, SLC11A2, SLC15A3, SLC16A3, SLC16A9, SLC20A1, SLC22A1, SLC22A5, SLC24A4, SLC25A12, SLC25A15, SLC25A19, SLC25A25, SLC25A3, SLC25A39, SLC25A4, SLC25A46, SLC26A8, SLC29A1, SLC2A4RG, SLC33A2, SLC35D2, SLC35G2, SLC35G6, SLC38A11, SLC38A3, SLC38A5, SLC38A9, SLC39A11, SLC41A1, SLC45A3, SLC52A2, SLC5A10, SLC6A8, SLC7A5, SLC7A6, SLC9A8, SLC9A9, SLMAP, SLPI, SLX1A, SMAD3, SMAD7, SMAP1, SMARCC1, SMARCD2, SMC1A, SMCP, SMNDC1, SMPD1, SMTN, SNAP23, SND1, SNRNP200, SNTA1, SNX13, SNX19, SOD1, SORT1, SP100, SP110, SP6, SPEF2, SPIDR, SPIN3, SPOP, SPPL2A, SPRN, SPRY4, SPSB2, SPTB, SPTBN2, SRBD1, SREBF1, SRGAP3, SRPX, SRRD, SRRM4, SRSF10, SRSF5, SS18L1, SSB, SSBP2, SSH2, ST3GAL1, ST3GAL2, ST3GAL3, ST3GAL5, ST3GAL6, ST6GALNAC2, ST6GALNAC4, ST8SIA5, STAM, STARD8, STAT1, STAT2, STIMATE, STK11IP, STK36, STMN1, STOX2, STRADB, STX5, SUCLA2, SUCLG1, SUCLG2, SULF2, SULT1A4, SUMO1, SUPV3L1, SUSD1, SYMPK, SYN2, SYNC, SYNCRIP, SYNGR1, TAAR1, TAB2, TACO1, TAF1, TAF1B, TAP1, TAPT1, TAX1BP1, TBC1D19, TBC1D8, TBCC, TBL1XR1, TBX1, TBX3, TCEA3, TCEAL3, TCERG1, TCF15, TCTA, TCTN3, TEAD3, TECPR1, TENT5A, TERF1, TERF2, TERF2IP, TFDP1, TFEC, TFRC, TGFB3, THAP10, THBD, THOC3, TIAM2, TIMCC, TIMELESS, TIMM44, TIMM8A, TK1, TLE2, TLE5, TMED4, TMEM108, TMEM11, TMEM120A, TMEM138, TMEM143, TMEM14A, TMEM158, TMEM175, TMEM176A, TMEM190, TMEM201, TMEM207, TMEM208, TMEM218, TMEM47, TMEM50A, TMEM63B, TMEM70, TMEM9, TMEM97, TMPRSS12, TMUB1, TMX1, TNFRSF10B, TNFRSF1A, TNFRSF21, TNFRSF4, TNNI3, TOB1, TOGARAM2, TOMM34, TOMM40L, TP53I3, TP53INP2, TP53RK, TP63, TPMT, TPRKB, TRAF3IP2, TRAFD1, TRAPPC6A, TRIB1, TRIM32, TRIM45, TRIM52, TRIM63, TRIP10, TRMT11, TRMT112, TRMT5, TSLP, TSPAN3, TSPAN33, TSTD1, TTC12, TTF2, TTL, TTLL12, TTLL7, TUBA3D, TUBA4A, TUBGCP2, TUFT1, TWF1, TXLNB, TXN, TXN2, TXNRD1, TYROBP, UAP1, UBA1, UBA3, UBE2D4, UBE2E2, UBE2L6, UBE2R2, UBE4A, UBL4A, UBQLN1, UBR3, UBTD2, UBXN11, UCHL1, UCKL1, UFC1, UFSP1, UGGT1, UNC119B, UPK3A, UPRT, UQCC1, UQCRB, UQCRC1, UQCRC2, UQCRHL, USH1G, USP2, USP25, USP38, USP4, USP43, USP5, UTRN, VAC14, VAMP8, VAPA, VARS1, VCAM1, VDAC1, VEGFA, VEGFB, VGLL2, VIPR1, VPS16, VSIG4, VWA8, WAPL, WDR24, WDR35, WDR43, WDR55, WDR6, WDR62, WDR7, WFS1, WSB1, WSB2, WTIP, WWP1, XAGE1B, XDH, XKR6, XRCC5, YARS2, YEATS2, YEATS4, ZBED1, ZBED4, ZBTB44, ZBTB7A, ZC3H7A, ZCWPW1, ZDHHC12, ZFP14, ZFTRAF1, ZFYVE19, ZHX3, ZMYM6, ZMYND12, ZNF143, ZNF155, ZNF177, ZNF181, ZNF197, ZNF205, ZNF226, ZNF248, ZNF281, ZNF32, ZNF341, ZNF358, ZNF366, ZNF383, ZNF423, ZNF428, ZNF462, ZNF513, ZNF518B, ZNF579, ZNF608, ZNF626, ZNF672, ZNF680, ZNF684, ZNF692, ZNF703, ZNF74, ZNF76, ZNF768, ZNF775, ZNF787, ZNHIT1, ZNHIT2, ZNHIT6, ZSCAN16, ZSWIM4
Column: JCSM-13-1262-s001.xlsx-SuppTable1d_csv-Supplementary_Table1d_Differentially_expressed_genes_-_day_7_post-ICU_versus_healthy_controls
Caption: compared with healthy individuals (false discovery rate < 5%, fold change > 1.5; Table **S1a,S1b**)  Table S1. Differentially expressed miRs and genes between patient subgroups and healthy individuals  Click here for additional data file

Paper: PMC8977950 (part 1 of 2)
